Paper: PMC10288851
Source: Rummagene, which extracts columns of genes from supplementary tables. Genes are given as human symbols even where the study used another organism, and not in the table's order.

Column: fimmu-14-1194123.pdf-5-Unnamed_0
Genes (5): IL18, CXCL12, ICAM1, CCL5, MIF
